Paper: PMC10949913
Gene lists read by software from the paper's tables and supplementary files (Rummagene). Names were converted to human gene symbols, whatever the organism studied; row order is not kept.

Column: crc-24-0085-s01.xlsx-1-Unnamed_65; crc-24-0085-s01.xlsx-2-Unnamed_65; crc-24-0085-s01.xlsx-3-Unnamed_65
Genes (511): IKBKB, HSF1, AR, CENPE, SLC6A4, CETP, CCR1, SRC, MYH7, JAK2, F10, USP2, TNF, PSMD1, TACR2, NAMPT, CNR2, HCAR2, BCL2L1, XIAP, TXNRD1, DDX5, KDM1A, METAP2, AKR1C3, CHRM1, ADORA2B, CXCR1, PGGT1B, TOP1, PPP2CA, DHFR, CTSK, RXRA, UBA1, GPX4, PFKFB2, CASP3, ADRA2A, VCP, HTR2C, PTGDR, PPARG, BTK, PKM, AKR1B1, EP300, RORC, HPD, MDM4, EIF2AK3, CHEK2, CDC7, CA2, XPO1, GPR119, DRD3, RIPK2, P2RX7, ALOX5, SLC16A1, SPHK2, SGK1, DRD4, KDM6A, CSNK2A1, ROCK2, ESR2, PDK2, SCN10A, BLM, FLT3, WNT1, S100A9, EGFR, KCNH2, EHMT2, PRKCA, MYD88, IMPDH1, HCK, CCR2, USP10, PRKAA1, GAPDH, VDAC2, ADA, MT-CO2, PADI1, PAK1, TRIO, NOS2, SLC7A5, ABCC1, PTGS1, ELANE, MYLK, CYP1A2, KDM4A, PCK1, OPRM1, PTP4A1, RARA, ESR1, FGFR4, HDAC9, NSMAF, WNT5A, VDR, PDE4A, NOS3, NTRK1, GCK, RASAL1, TNIK, RPS6KA1, COX10, AVPR2, RARG, LYN, HDAC1, BRPF1, GRM3, CDA, ACHE, CSNK1E, CTSS, CDK1, PPM1D, MAP3K7, SCN5A, PDE10A, MELK, FAS, IRAK1, MMP1, OPRL1, PPARD, PBK, METAP1, FFAR2, JAK3, FGF2, ATR, NTRK2, KEAP1, GSK3A, TNFRSF10B, CLCN2, AXL, CNR1, ERN1, HTR4, TEK, DNMT1, TPO, AGT, CARM1, MAP3K5, BDKRB1, HTR1D, HK2, HSPA2, CYSLTR1, MAPK1, SLC16A7, EDNRA, TNFSF10, PLCG1, GH1, LRRK2, PAK4, PTGER2, MAP3K8, L3MBTL3, CYP17A1, CDC42, MAP3K12, TACR1, FFAR1, TPH2, CHRNA3, PIK3CB, PRMT3, GLS, ADK, PIK3CD, MT-CO1, TNFRSF1A, KIF11, BRD4, TOP2B, SYK, SCN9A, PRKDC, WEE1, CPA1, STK16, NDUFAF1, MAP4K4, MGLL, CYP2C9, XDH, ACE, KCNJ8, CLK1, ADRB2, PIKFYVE, NFKB1, ABCA1, ULK1, SMYD3, RRM1, MTNR1A, AURKA, DPP4, CXCR2, KDM6B, FDPS, INPPL1, TTK, SLC2A1, ATP1A3, HPGD, ANAPC1, PTK2, CYP19A1, GRM5, ATM, FGFR1, FLT4, BRAF, KRAS, RIPK1, BRD9, MTNR1B, CALM1, BIRC5, ERBB2, HMGCR, PNP, SSTR1, ICAM1, CXCR3, KDR, EPAS1, MAPK14, PRMT5, IDO1, HTR3A, SSTR4, HDAC8, BACE1, PIM1, GSS, ODC1, ADRA1A, PTGES, LAP3, CDK8, KDM4B, LDHA, GAA, AKR1C1, PIK3C3, LTA4H, AURKB, AHR, HCRTR1, DRD2, COMT, MERTK, CX3CR1, ABHD11, GSK3B, SLC6A9, ITK, PORCN, NR3C1, ROCK1, GRM2, ADORA3, SETD7, H2AX, CERK, HK1, P2RY12, CDK4, FLT1, TLR4, SLC12A2, REN, HDAC6, PDGFRB, TLR7, ANPEP, TOP2A, MAOA, CA7, EZH1, CHEK1, ADH7, TGFBR1, CCR5, MAPKAPK2, CYP26A1, EWSR1, CSNK1A1, MPL, PADI4, TYRO3, GUCY1A2, PDE2A, KIT, RALA, GALK1, PLA2G5, MAPK11, HTR1B, VKORC1, MAP2K5, DKK1, XRCC1, PDE3A, CYP51A1, TUBB, FAAH, PI4KB, DGAT1, HAT1, NFE2L3, SIRT1, AKT1, DPYD, ALK, SMYD2, HTR1A, TYMS, NUDT1, SCD, RORB, ABCC3, CTSB, PDPK1, ADAM10, RARB, PTPN11, PDE5A, CREBBP, BCL6, NR1I2, PLAU, MAP1LC3A, MCL1, JARID2, SLC18A2, PDGFRA, RRM2, FCGR1A, MITF, CDK9, SERPINE1, TP53, MDM2, TYK2, PIM3, PRMT6, RPS6KB2, CAMKK2, F7, TRHR, PTGS2, TBXA2R, CECR2, GSTP1, SMO, CFTR, CASP1, ADRB1, TNKS, HIF1A, POLB, ALOX5AP, PTK6, HRH1, TPSAB1, MAP2K1, CDK2, AVPR1A, SLC6A3, ACVR1, DRD1, RPS6KB1, DYRK1B, TRPV1, SHH, CA1, PYGL, CAPN1, NR5A1, NR1I3, HTR2A, GRM1, RIPK3, PPARA, IKBKE, MAPK7, EZH2, NR3C2, MAPK8, CDK6, ABL1, PFKFB3, SIGMAR1, WNK1, CYP2D6, MMP13, SCNN1D, PLK1, BRD7, SMARCA2, RPL3, MYC, YES1, NOX1, S1PR1, LIMK1, TERT, MET, MKNK1, GPR183, PTGDR2, TCF4, POLR2A, DDC, KDM2A, ADORA1, DHODH, LCK, ADH1A, KCNQ1, UGCG, PLK4, TDO2, CXCR4, SCN2A, STAT3, CTSL, OPRD1, TRPV4, PARP1, IDH2, MAOB, KCNT1, ARHGEF1, CCL2, KDM5A, SPHK1, MMP2, SIRT2, KDM4E, IDH1, CHRNA7, USP1, GNRHR, PIK3CA, GBF1, HDAC2, ACACA, PRDX1, NOTCH1, RAC1, TNK2, CERS1, HPRT1, CDK7, PIK3CG, TLR8, NR1D1, JAK1, BAZ2B, GABRA1, ARF1, RET, SUCNR1, PGR, MGMT, INPP5D, DOT1L, DYRK1A, DDR1, HHAT, ALDH2, MMP12, SLC6A1, CDK12, PRKCB, ADORA2A, HSP90AB1, NAE1, FGFR3, MTOR, BCL2, NISCH, UCHL5, P2RX3, MYH2, CSF1R, CASR, GRIN2A, LPAR1

Column: crc-24-0085-s01.xlsx-4-Unnamed_6
Genes (145): TUBB, SLC2A1, EHMT2, CDC7, EDNRA, IMPDH1, EPAS1, TOP2B, FCGR1A, VCP, XIAP, RAC1, MAPK14, SIRT1, PARP1, AHR, CDK9, CSF1R, VDR, NOTCH1, ATP1A3, S100A9, CXCR4, MDM2, PRKCA, USP2, ESR1, AKR1B1, EWSR1, PIK3CA, CNR1, FLT1, PADI1, HTR1A, JAK2, PDE4A, SPHK1, DRD4, ERBB2, PTK6, MYC, MMP1, PRKDC, IDO1, CYP19A1, AR, EZH2, POLR2A, CDK7, GRIN2A, TNFRSF1A, MAP2K1, KDR, RPL3, SMARCA2, JARID2, JAK1, PBK, GPX4, FGFR1, PIK3CB, BRAF, LDHA, CHEK1, UBA1, CNR2, ALK, PLK4, CDK4, NTRK1, DNMT1, CYP2C9, SLC6A9, NOS2, CSNK1A1, PIK3CD, BTK, ULK1, TNIK, AKT1, TOP1, IKBKB, ATR, HSF1, PI4KB, DRD2, PTGS2, ROCK1, RARB, PTK2, KEAP1, HIF1A, GABRA1, H2AX, FLT3, MITF, GBF1, CDK1, XPO1, GSK3B, GLS, DHODH, FAS, PIM1, UCHL5, HSP90AB1, ACE, NAMPT, NFKB1, MTOR, BCL2L1, ADORA3, ELANE, CDK6, KDM5A, EGFR, STAT3, CFTR, TRPV1, GCK, PDGFRA, MET, P2RX7, RIPK1, CASP3, HDAC1, JAK3, AURKA, SCNN1D, TOP2A, PPARG, TNFSF10, MAP1LC3A, PIK3CG, KDM4E, IKBKE, F10, CDK2, BIRC5, PRKCB, INPP5D, HMGCR, PDK2, PSMD1, COX10

Column: crc-24-0085-s01.xlsx-5-Supplementary_Table_S1_High-throughput_drug_screens_in_ACC_cell_lines
Genes (6): KEAP1, UBA1, XIAP, MDM2, ANAPC1, PSMD1

Column: crc-24-0085-s01.xlsx-6-Supplementary_Table_S1_High-throughput_drug_screens_in_ACC_cell_lines
Genes (14): MTOR, JAK1, PIK3CA, HSP90AB1, TOP2A, CDK1, HDAC1, MET, PSMD1, FCGR1A, AKT1, VDR, IKBKB, MAP2K1
